Paper: PMC6525321 (part 3 of 8)
Gene lists read by software from the paper's tables and supplementary files (Rummagene). Names were converted to human gene symbols, whatever the organism studied; row order is not kept.

Column: mmc4.xlsx-Mapped_gene_symbols-Mapped_gene_symbol
Caption: recurrences for chemical perturbations with those compound-target annotations made by DrugBank (Figure S2 and **Table S3**)  Table S3. Mapping of Compounds and Genes between DrugBank and LINCS, Related to Figure 3
Genes (2200): A2M, AADACL2, AADAT, AANAT, AARS1, AARS2, AASS, ABAT, ABCA1, ABCB1, ABCB11, ABCB5, ABCC1, ABCC2, ABCC8, ABCC9, ABCG1, ABCG2, ABL1, ABL2, ABO, ACAA1, ACACA, ACACB, ACAD8, ACADM, ACADS, ACADSB, ACAN, ACAT1, ACAT2, ACCS, ACE, ACE2, ACHE, ACO2, ACOT13, ACOX1, ACP1, ACP3, ACP5, ACSBG1, ACSL1, ACSL3, ACSL4, ACSS1, ACSS2, ACTA1, ACTR2, ACTR3, ACVR1, ACVR1B, ACVRL1, ACY1, ACY3, ACYP2, ADA, ADAM10, ADAM17, ADAM28, ADAM9, ADAMTS5, ADCY1, ADCY2, ADCY5, ADCYAP1, ADGRF1, ADH1A, ADH1B, ADH1C, ADH4, ADH5, ADH7, ADI1, ADK, ADORA1, ADORA2A, ADORA2B, ADORA3, ADRA1A, ADRA1B, ADRA1D, ADRA2A, ADRA2B, ADRA2C, ADRB1, ADRB2, ADRB3, ADSS1, ADSS2, AFDN, AFG3L2, AGT, AGTR1, AGTR2, AGXT, AGXT2, AHCY, AHR, AIFM1, AK1, AK2, AK8, AKR1A1, AKR1B1, AKR1B10, AKR1C1, AKR1C2, AKR1C3, AKR1C4, AKR1D1, AKT1, AKT2, ALAD, ALAS1, ALAS2, ALB, ALDH18A1, ALDH1A1, ALDH1A2, ALDH1A3, ALDH1B1, ALDH1L1, ALDH2, ALDH3A1, ALDH3A2, ALDH3B1, ALDH3B2, ALDH4A1, ALDH5A1, ALDH6A1, ALDH7A1, ALDH9A1, ALDOA, ALDOB, ALK, ALKBH2, ALKBH3, ALOX15, ALOX5, ALOX5AP, ALPG, ALPP, AMBP, AMD1, AMHR2, AMN, AMT, AMY1A, AMY2A, AMY2B, ANG, ANO1, ANPEP, ANXA1, ANXA2, ANXA3, ANXA5, AOC1, AOC3, AOX1, APAF1, APCS, APEX1, APH1A, APOB, APOE, APOH, APP, APRT, AQP1, AR, ARAF, ARF1, ARF4, ARF6, ARG1, ARG2, ARL1, ARL3, ARL5A, ARL5B, ARPC1B, ARPC2, ARPC3, ARPC4, ARPC5, ARSA, ART1, ASGR2, ASIC1, ASIC2, ASIC3, ASL, ASMT, ASNS, ASPA, ASPH, ASRGL1, ASS1, ATIC, ATM, ATOX1, ATP1A1, ATP2A1, ATP2C1, ATP4A, ATP5F1A, ATP5F1B, ATP5F1C, ATP5F1D, ATP6V1A, ATP6V1B2, ATP6V1C1, ATP8A1, AURKA, AURKB, AVPR1A, AVPR1B, AVPR2, AXIN1, AZGP1, B2M, B3GAT1, B3GAT3, B4GALT1, B4GALT2, B4GALT3, B4GALT4, BAAT, BACE1, BAD, BAG1, BBOX1, BCAT1, BCAT2, BCHE, BCKDK, BCL2, BCL2L1, BCL2L2, BCR, BDH1, BDKRB2, BDNF, BGLAP, BHMT, BHMT2, BIRC5, BLVRA, BLVRB, BPHL, BPI, BRAF, BST1, BTK, C1QA, C1QB, C1QBP, C1QC, C1R, C1S, C3, C4A, C4B, C5, C8G, CA1, CA10, CA11, CA12, CA13, CA14, CA2, CA3, CA4, CA5A, CA5B, CA6, CA7, CA8, CA9, CACNA1A, CACNA1B, CACNA1C, CACNA1D, CACNA1F, CACNA1G, CACNA1H, CACNA1I, CACNA1S, CACNA2D1, CACNA2D2, CACNA2D3, CACNB1, CACNB2, CACNB3, CACNB4, CACNG1, CACNG2, CAD, CALCA, CALCB, CALCR, CALM1, CALR, CALY, CAMK1D, CAMK1G, CAMK2A, CAMK2B, CAMK2D, CAMK2G, CAMK4, CAMLG, CAMP, CANT1, CANX, CAPN1, CAPNS1, CARS1, CARS2, CARTPT, CASK, CASP1, CASP3, CASP7, CASR, CAST, CAT, CBR1, CBS, CCKAR, CCKBR, CCL11, CCL2, CCL3, CCL5, CCL8, CCNA2, CCND1, CCR2, CCR5, CCR9, CCT3, CD163, CD19, CD1A, CD1D, CD2, CD22, CD247, CD33, CD3D, CD3E, CD3G, CD4, CD44, CD52, CD55, CD80, CD86, CD9, CDA, CDC25B, CDC42, CDH5, CDIPT, CDK1, CDK15, CDK16, CDK2, CDK4, CDK5, CDK5R1, CDK6, CDK7, CDK8, CDK9, CDO1, CEACAM1, CEACAM5, CEL, CELA1, CELA2A, CENPE, CES1, CFB, CFD, CFL1, CFTR, CHAT, CHD1, CHEK1, CHEK2, CHIT1, CHRFAM7A, CHRM1, CHRM2, CHRM3, CHRM4, CHRM5, CHRNA1, CHRNA10, CHRNA2, CHRNA3, CHRNA4, CHRNA5, CHRNA6, CHRNA7, CHRNA9, CHRNB1, CHRNB2, CHRNB3, CHRNB4, CHRND, CHRNE, CHRNG, CHUK, CKB, CKM, CKMT1A, CKMT2, CKS1B, CLC, CLCN2, CLCNKA, CLEC3B, CLK1, CLK3, CLPP, CLPS, CMA1, CMAS, CMPK1, CNR1, CNR2, COL1A1, COL1A2, COL2A1, COL3A1, COMP, COMT, COMTD1, COPG1, COX4I1, COX5A, COX5B, COX6A2, COX6B1, COX6C, COX7A1, COX7B, COX7C, COX8A, COXFA4, COXFA4L2, CP, CPA1, CPB1, CPB2, CPD, CPE, CPQ, CPS1, CPT1A, CPT2, CRAT, CRBN, CREB1, CREBBP, CRH, CROT, CRP, CRYBB1, CRYM, CRYZ, CS, CSAD, CSF1R, CSF2, CSF2RA, CSF2RB, CSF3R, CSK, CSNK1G1, CSNK1G2, CSNK1G3, CSNK2A1, CSNK2A2, CTBP1, CTDSP1, CTH, CTLA4, CTNNB1, CTNS, CTPS1, CTRB1, CTSB, CTSD, CTSF, CTSG, CTSH, CTSK, CTSL, CTSS, CTSV, CUBN, CXCL10, CXCL12, CXCL8, CXCR1, CXCR4, CYB5A, CYB5R1, CYB5R3, CYC1, CYCS, CYP11A1, CYP11B1, CYP11B2, CYP17A1, CYP19A1, CYP1A1, CYP1A2, CYP1B1, CYP21A2, CYP24A1, CYP27B1, CYP2A6, CYP2B6, CYP2C18, CYP2C19, CYP2C8, CYP2C9, CYP2D6, CYP3A4, CYP3A5, CYP4A11, CYP51A1, CYSLTR1, CYSLTR2, CYTH2, CYTH3, DAO, DAPK1, DAPK3, DAPP1, DARS1, DARS2, DBH, DBI, DCK, DCN, DCPS, DCXR, DDAH1, DDAH2, DDC, DDR1, DDR2, DDX39B, DDX6, DECR1, DGKA, DGKD, DGKG, DHCR7, DHFR, DHFR2, DHODH, DHPS, DHRS11, DHRS3, DHRS4, DHRS4L2, DLAT, DLD, DLG4, DMPK, DNMT1, DNPEP, DNTT, DPEP1, DPH5, DPP4, DPYD, DRD1, DRD2, DRD3, DRD4, DRD5, DSTN, DTYMK, DUSP23, DUT, DYRK1A, EARS2, EBP, ECE1, ECHS1, ECI1, ECI2, EDN1, EDNRA, EDNRB, EEA1, EEF1A1, EEF2, EGF, EGFR, EGLN1, EGLN2, EGLN3, EHHADH, EIF2S3, EIF4E, ELANE, ELN, ELOVL4, ELSPBP1, EN2, ENO2, ENO3, ENOPH1, ENOX2, ENPEP, ENPP1, EPCAM, EPHA2, EPHA7, EPHB2, EPHB4, EPHX2, EPN1, EPOR, EPRS1, EPX, ERBB2, ERBB4, ERN1, ERO1B, ESD, ESR1, ESR2, ESRRA, ESRRG, ETFDH, EXTL2, F10, F11, F12, F13A1, F2, F2R, F3, F5, F7, F8, F9, FAAH, FABP2, FABP6, FADS1, FADS2, FAH, FARS2, FARSA, FARSB, FASN, FBP1, FCER1A, FCER1G, FCGR1A, FCGR2A, FCGR2B, FCGR2C, FCGR3A, FCGR3B, FDFT1, FDPS, FDX1, FDXR, FECH, FFAR1, FFAR4, FGA, FGB, FGF1, FGF2, FGF4, FGFR1, FGFR2, FGFR3, FGFR4, FGG, FHIT, FKBP1A, FLT1, FLT3, FLT4, FN1, FNTA, FNTB, FOLH1, FOLR1, FOLR2, FOLR3, FOS, FPGS, FPR1, FRK, FSHR, FST, FTCD, FTH1, FTL, FUBP1, FURIN, FXYD2, FYN, G6PD, GAA, GABBR1, GABBR2, GABRA1, GABRA2, GABRA3, GABRA4, GABRA5, GABRA6, GABRB1, GABRB2, GABRB3, GABRD, GABRE, GABRG1, GABRG2, GABRG3, GABRP, GABRQ, GABRR1, GABRR2, GABRR3, GAD1, GAD2, GADL1, GALE, GALK1, GAMT, GANAB, GANC, GAPDH, GAPDHS, GART, GATB, GATM, GBA1, GCAT, GCDH, GCGR, GCH1, GCK, GCLC, GCLM, GCSH, GDF5, GDNF, GET3, GFER, GFUS, GGACT, GGCX, GGPS1, GGT1, GHR, GHRHR, GHSR, GJA1, GLA, GLDC, GLIPR1, GLIPR2, GLO1, GLP1R, GLP2R, GLRA1, GLRA2, GLRA3, GLRB, GLRX, GLRX2, GLS, GLS2, GLT6D1, GLTP, GLUD1, GLUD2, GLUL, GLYAT, GLYATL1, GLYATL2, GM2A, GMDS, GMPR, GMPS, GNAI1, GNAS, GNAT1, GNG2, GNLY, GNMT, GNPDA1, GNRHR, GOT1, GOT2, GP1BA, GP9, GPD1, GPHN, GPI, GPR119, GPR18, GPRC5A, GPT, GPT2, GPX1, GPX2, GPX3, GPX4, GPX5, GPX6, GPX7, GPX8, GRB2, GRIA1, GRIA2, GRIA3, GRIA4, GRID1, GRID2, GRIK1, GRIK2, GRIK3, GRIK4, GRIK5, GRIN1, GRIN2A, GRIN2B, GRIN2C, GRIN2D, GRIN3A, GRIN3B, GRK2, GRK3, GRM1, GRM2, GRM3, GRM4, GRM5, GRM7, GRM8, GSK3B, GSN, GSPT1, GSR, GSS, GSTA1, GSTA2, GSTA3, GSTA4, GSTA5, GSTK1, GSTM1, GSTM2, GSTM3, GSTM4, GSTM5, GSTO1, GSTO2, GSTP1, GSTT1, GSTT2, GSTZ1, GUCA1A, GUCY1A2, GUCY2C, GUK1, GYG1, H6PD, HABP2, HABP4, HADH, HADHA, HAGH, HAL, HAO1, HAO2, HAPLN1, HAPLN3, HAPLN4, HARS1, HASPIN, HBA1, HBB, HCAR2, HCAR3, HCK, HCN2, HCRT, HCRTR1, HCRTR2, HDAC1, HDAC10, HDAC2, HDAC3, HDAC4, HDAC5, HDAC6, HDAC7, HDAC8, HDAC9, HDC, HEXB, HGF, HGS, HIBADH, HIBCH, HIF1A, HIF1AN, HINT1, HK1, HLA-A, HLA-B, HLA-DQA2, HLA-DQB1, HLA-DRB1, HLCS, HMGB1, HMGCL, HMGCR, HMGCS1, HMMR, HMOX1, HMOX2, HNF1A, HNF4A, HNF4G, HNMT, HPD, HPGD, HPGDS, HPN, HPRT1, HRAS, HRH1, HRH2, HRH3, HRH4, HS3ST1, HS3ST3A1, HSD11B1, HSD11B2, HSD17B1, HSD17B10, HSD17B11, HSD17B2, HSD17B3, HSD17B4, HSD17B6, HSD17B7, HSD17B8, HSD3B1, HSD3B2, HSP90AA1, HSP90AB1, HSP90B1, HSPA5, HSPA8, HSPB1, HSPG2, HTR1A, HTR1B, HTR1D, HTR1E, HTR1F, HTR2A, HTR2B, HTR2C, HTR3A, HTR3B, HTR3C, HTR3D, HTR3E, HTR4, HTR5A, HTR6, HTR7, IARS1, IARS2, ICAM1, IDE, IDH1, IDH2, IDH3A, IDH3B, IDH3G, IDI1, IFNAR1, IFNAR2, IFNB1, IFNG, IFNGR1, IFNGR2, IGF1, IGF1R, IGF2R, IGFBP3, IGFBP7, IGSF10, IKBKB, IKBKG, IL10, IL11RA, IL12B, IL13, IL13RA2, IL17A, IL1A, IL1B, IL1R1, IL1RN, IL2, IL23A, IL2RA, IL2RB, IL2RG, IL3, IL3RA, IL4I1, IL4R, IL5, IL6, IL6R, IMPA1, IMPA2, IMPDH1, IMPDH2, IMPG2, INCENP, INPP5B, INS, INSR, IRAK4, IRGC, IRS1, ISG20, ISYNA1, ITGA2B, ITGA4, ITGAL, ITGAV, ITGB1, ITGB2, ITGB3, ITGB4, ITGB7, ITK, ITPA, ITPKA, ITPR1, IVD, IYD, JAK1, JAK2, JAK3, JUN, KARS1, KAT2A, KAT2B, KAT5, KCNA1, KCNA10, KCNA2, KCNA3, KCNA4, KCNA5, KCNA6, KCNA7, KCNB1, KCNB2, KCNC1, KCNC2, KCNC3, KCNC4, KCND1, KCND2, KCND3, KCNE1, KCNH2, KCNH6, KCNH7, KCNJ1, KCNJ11, KCNJ12, KCNJ3, KCNJ5, KCNJ6, KCNJ8, KCNJ9, KCNK1, KCNK2, KCNK3, KCNK6, KCNK9, KCNMA1, KCNMB1, KCNMB2, KCNMB3, KCNMB4, KCNN1, KCNN2, KCNN3, KCNN4, KCNQ1, KCNQ2, KCNQ3, KCNQ4, KCNQ5, KDM5D, KDR, KEAP1, KIF11, KIF1A, KIF2C, KIT, KLK1, KLK6, KLK7, KLKB1, KRAS, KRT12, KRT7, KRT8, KRTAP5-2, KRTAP5-3, KYAT1, KYAT3, KYNU, L3HYPDH, L3MBTL1, LALBA, LAP3, LARS1, LARS2, LAYN, LCK, LCMT1, LCMT2, LCN2, LCN9, LCT, LCTL, LDHA, LDHAL6A, LDHAL6B, LDHB, LDHC, LDLR, LEPR, LGALS1, LGALS2, LGALS3, LGALS7, LGALS9, LGSN, LHCGR, LIAS, LIG1, LIG3, LIMK1, LIPF, LIPT1, LMAN1, LPA, LPL, LRAT, LRP1, LRP2, LSM6, LSS, LTA, LTA4H, LTC4S, LTF, LY96, LYN, LYZ, M6PR, MAEA, MAN1B1, MAN2A1, MAOA, MAOB, MAP1A, MAP2, MAP2K1, MAP2K2, MAP3K1, MAP3K2, MAP3K9, MAP4, MAPK1, MAPK10, MAPK11, MAPK12, MAPK13, MAPK14, MAPK3, MAPK8, MAPK8IP1, MAPK9, MAPKAPK2, MAPKAPK3, MAPT, MASP2, MAT1A, MAT2A, MB, MBL2, MC1R, MC2R, MCAT, MCCC1, MCCC2, MCFD2, MDH1, MDH2, MDM2, ME1, ME2, ME3, MED1, MERTK, MET, METAP1, METAP2, MGAM, MGAT1, MGMT, MGST1, MGST2, MGST3, MIF, MLNR, MMAA, MMAB, MMACHC, MME, MMP1, MMP10, MMP11, MMP12, MMP13, MMP14, MMP15, MMP16, MMP17, MMP19, MMP2, MMP20, MMP21, MMP23B, MMP24, MMP25, MMP26, MMP27, MMP28, MMP3, MMP7, MMP8, MMP9, MMUT, MOCOS, MPL, MPO, MR1, MRTFA, MS4A1, MS4A2, MSMO1, MSRA, MSTN, MT-CO1, MT-CO2, MT-CO3, MT-CYB, MT-ND1, MT-ND2, MT-ND3, MT-ND4, MT-ND4L, MT-ND5, MT-ND6, MTAP, MTFMT, MTHFD1, MTHFD2, MTHFR, MTNR1A, MTNR1B, MTOR, MTR, MTRR, MTTP, MUC16, MUC2, MVK, MYC, MYH11, MYH14, MYH7, MYL12A, MYL6B, MYLK2, NADSYN1, NAE1, NAGA, NAGK, NAGLU, NAGPA, NAGS, NAMPT, NARS1, NARS2, NCAN, NCOA1, NCOA2, NCOA5, NCOR2, NDST1, NDUFA1, NDUFA10, NDUFA11, NDUFA12, NDUFA13, NDUFA2, NDUFA3, NDUFA5, NDUFA6, NDUFA7, NDUFA8, NDUFA9, NDUFAB1, NDUFB1, NDUFB10, NDUFB2, NDUFB3, NDUFB4, NDUFB5, NDUFB6, NDUFB7, NDUFB8, NDUFB9, NDUFC1, NDUFC2, NDUFS1, NDUFS2, NDUFS3, NDUFS4, NDUFS5, NDUFS6, NDUFS7, NDUFS8, NDUFV1, NDUFV2, NDUFV3, NEIL1, NEK11, NEK2, NEU1, NEU2, NFATC1, NFE2L1, NFKB1, NFKB2, NFKBIA, NFS1, NGF, NID1, NISCH, NME1, NME2, NMNAT1, NMNAT3, NMRAL1, NMT1, NMT2, NNMT, NNT, NOS1, NOS2, NOS3, NOXO1, NPC1L1, NPEPPS, NPPB, NPR1, NPR2, NPR3, NPSR1, NPY, NPY1R, NPY2R, NPY4R, NPY5R, NQO1, NQO2, NR0B1, NR1H2, NR1H3, NR1H4, NR1I2, NR1I3, NR3C1, NR3C2, NR5A1, NRIP1, NRP1, NSDHL, NSF, NT5C2, NT5E, NT5M, NTF3, NTF4, NTRK1, NTRK2, NTSR2, NUDT9, OAS1, OAT, OAZ1, OAZ2, OAZ3, ODC1, OGDH, OGFOD1, OGFOD2, OPLAH, OPRD1, OPRK1, OPRL1, OPRM1, OTC, OXCT1, OXCT2, OXT, OXTR, P2RY12, P2RY2, P3H1, P3H2, P3H3, P4HA1, P4HA2, P4HB, P4HTM, PADI1, PADI2, PADI3, PADI4, PADI6, PAEP, PAFAH1B3, PAH, PAICS, PAM, PANX1, PAPOLA, PAPSS1, PARK7, PARP1, PARP15, PARP2, PARP3, PARS2, PC, PCBD1, PCCA, PCCB, PCK1, PCMT1, PCSK1, PCSK2, PCSK9, PCTP, PCYT1A, PCYT1B, PDCD1, PDE10A, PDE11A, PDE1A, PDE1B, PDE2A, PDE3A, PDE3B, PDE4A, PDE4B, PDE4C, PDE4D, PDE5A, PDE6G, PDE6H, PDE7A, PDE7B, PDE8A, PDE8B, PDE9A, PDF, PDGFD, PDGFRA, PDGFRB, PDHA1, PDHA2, PDHB, PDK1, PDK2, PDK3, PDK4, PDPK1, PDXDC1, PDXK, PDXP, PECR, PF4, PFAS, PFKFB1, PFKFB4, PFN1, PFN2, PGAM2, PGD, PGF, PGGT1B, PGK1, PGLYRP3, PGM1, PGR, PGRMC1, PHGDH, PHOSPHO1, PHYH, PHYKPL, PIK3C3, PIK3CA, PIK3CB, PIK3CD, PIK3CG, PIK3R1, PIK3R2, PIK3R3, PIM1, PIN1, PIPOX, PISD, PITPNA, PKIA, PKLR, PKM, PLA2G1B, PLA2G2A, PLA2G2D, PLA2G2E, PLA2G4A, PLA2G6, PLA2G7, PLAT, PLAU, PLAUR, PLCD1, PLCL1, PLD1, PLD2, PLEKHA1, PLEKHA4, PLG, PLIN3, PLK1, PLOD1, PLOD2, PLOD3, PLPBP, PMP2, PMS2, PNLIP, PNLIPRP2, PNMT, PNP, PNPO, POLA1, POLA2, POLB, POLE, POLE2, POLE3, POLE4, POLK, POMC, PON1, POR, PPARA, PPARD, PPARG, PPAT, PPBP, PPCDC, PPIA, PPIB, PPIC, PPIF, PPIG, PPIH, PPP1CA, PPP1CC, PPP2CA, PPP2CB, PPP2R1A, PPP2R2A, PPP2R5C, PPP3CA, PPP3R1, PPP3R2, PPT1, PRDX2, PRDX5, PRDX6, PREP, PRG2, PRKAA1, PRKAB1, PRKAB2, PRKACA, PRKACB, PRKAR1A, PRKAR2A, PRKAR2B, PRKCA, PRKCB, PRKCD, PRKCE, PRKCI, PRKCQ, PRKDC, PRLR, PRMT1, PRMT3, PRNP, PROC, PROCR, PRODH, PROS1, PROZ, PRSS1, PRSS2, PRSS3, PRSS8, PRTN3, PSAP, PSAT1, PSENEN, PSMA1, PSMA2, PSMA3, PSMA4, PSMA5, PSMA6, PSMA7, PSMB1, PSMB10, PSMB2, PSMB3, PSMB4, PSMB5, PSMB6, PSMB7, PSMB8, PSMB9, PSMD1, PSMD2, PSPH, PTDSS1, PTDSS2, PTGDR, PTGDR2, PTGER1, PTGER2, PTGER3, PTGER4, PTGES3, PTGFR, PTGIR, PTGIS, PTGR1, PTGR2, PTGS1, PTGS2, PTH, PTH1R, PTH2R, PTK2, PTK2B, PTK6, PTPN1, PTPN11, PTPN4, PTPRB, PTPRE, PTPRS, PTS, PVALB, PVR, PYCR1, PYCR2, PYCR3, PYGB, PYGL, PYGM, QDPR, QPCT, QPRT, RAB11A, RAB5A, RAB7A, RAB8B, RAB9A, RABGGTA, RABGGTB, RAC1, RAD51, RAF1, RALA, RAMP1, RAMP2, RAMP3, RAN, RAP2A, RARA, RARB, RARG, RARRES1, RB1, RBP1, RBP3, RCVRN, RDH11, RDH12, RDH13, RDH14, RDH5, RDH8, RDX, REG1A, REN, RENBP, RET, RETSAT, RFK, RHD, RHEB, RHO, RHOA, RHOB, RIDA, RLBP1, RNASE1, RNASE2, RNASE3, RNASE4, RND3, RNGTT, ROCK1, ROCK2, RORA, RORB, RPIA, RPL10L, RPL11, RPL13A, RPL15, RPL19, RPL23, RPL23A, RPL26L1, RPL3, RPL37, RPL8, RPS6KA1, RPS6KA3, RPS6KA4, RPSA, RRM1, RRM2, RRM2B, RSL24D1, RTCB, RXRA, RXRB, RXRG, RYR1, S100A1, S100A11, S100A12, S100A13, S100A2, S100A4, S100A7, S100B, S100G, S100P, S1PR5, SAA1, SAR1B, SAT1, SCARB1, SCGB1A1, SCLY, SCMH1, SCN10A, SCN11A, SCN1A, SCN1B, SCN2A, SCN2B, SCN3A, SCN3B, SCN4A, SCN4B, SCN5A, SCN8A, SCN9A, SCNN1A, SCNN1B, SCNN1D, SCNN1G, SCPEP1, SCTR, SCYL1, SDC2, SDF2, SDHA, SDHB, SDHC, SDHD, SDS, SDSL, SEC14L2, SEC14L3, SEC14L4, SELE, SELP, SEPSECS, SERPINA1, SERPINA5, SERPINB2, SERPINB3, SERPINB5, SERPINB6, SERPINC1, SERPIND1, SERPINE1, SERPINF2, SERPING1, SETD7, SFTPA1, SFTPD, SGK1, SGPL1, SH2B3, SHBG, SHMT1, SHMT2, SI, SIGLEC1, SIGLEC7, SIGMAR1, SIK1, SIRT1, SIRT3, SIRT5, SKP1, SLAMF7, SLC12A1, SLC12A2, SLC12A3, SLC12A4, SLC12A5, SLC12A6, SLC12A7, SLC13A1, SLC13A2, SLC13A3, SLC15A1, SLC15A2, SLC16A1, SLC16A2, SLC16A3, SLC16A4, SLC16A5, SLC16A6, SLC16A7, SLC16A8, SLC18A1, SLC18A2, SLC19A2, SLC19A3, SLC1A1, SLC1A2, SLC1A3, SLC1A4, SLC1A5, SLC1A6, SLC1A7, SLC22A11, SLC22A4, SLC22A5, SLC22A6, SLC22A7, SLC22A8, SLC23A1, SLC25A10, SLC25A12, SLC25A13, SLC25A15, SLC25A18, SLC25A2, SLC25A20, SLC25A22, SLC25A29, SLC25A4, SLC25A5, SLC25A6, SLC29A1, SLC29A2, SLC2A2, SLC32A1, SLC36A1, SLC38A3, SLC3A1, SLC47A1, SLC52A2, SLC5A1, SLC5A2, SLC5A6, SLC6A1, SLC6A11, SLC6A12, SLC6A13, SLC6A14, SLC6A2, SLC6A3, SLC6A4, SLC6A5, SLC6A7, SLC6A8, SLC6A9, SLC7A1, SLC7A11, SLC7A2, SLC7A3, SLC7A4, SLC7A8, SLC7A9, SLC8A1, SLC9A1, SLCO1A2, SLCO1B1, SLCO1B3, SLCO2B1, SLK, SMAD2, SMARCA5, SMG6, SMO, SMOX, SMPD1, SMPD3, SMPD4, SMS, SNAP25, SNRPA, SNU13, SNX3, SOAT1, SOAT2, SOD1, SOD2, SORD, SPINK6, SPIRE2, SPR, SPTBN1, SPTLC1, SPTLC2, SPTLC3, SQLE, SRC, SRD5A1, SRD5A2, SRPK2, SRR, SST, SSTR1, SSTR2, SSTR3, SSTR5, ST14, ST3GAL5, STAB2, STAT5B, STK17B, STK26, STMN4, STS, SUCLA2, SUCLG1, SUCLG2, SUCNR1, SULT1A1, SULT1B1, SULT1E1, SULT2A1, SULT2B1, SUOX, SV2A, SYK, SYN1, SYT2, SYTL4, TAAR1, TACR1, TACR3, TAOK2, TARS1, TARS2, TAS1R2, TAT, TBXA2R, TBXAS1, TCN1, TEK, TERT, TF, TFF2, TFPI, TGFB1, TGFB3, TGFBR1, TGFBR2, TGM2, TGM3, TH, THBD, THNSL1, THRA, THRB, TIMP3, TK1, TK2, TLL2, TLR2, TLR4, TLR7, TLR8, TLR9, TMLHE, TNF, TNFAIP6, TNFRSF10B, TNFRSF1A, TNFRSF1B, TNFRSF8, TNFSF11, TNFSF13B, TNK2, TNNC1, TNNC2, TNNI3, TOP1, TOP1MT, TOP2A, TOP2B, TP53, TPH1, TPI1, TPK1, TPMT, TPO, TPSAB1, TPSB2, TRAPPC1, TRAPPC3, TRAPPC4, TRAPPC5, TRAPPC6A, TRAPPC6B, TRDMT1, TREM1, TRIM13, TRPA1, TRPM7, TRPM8, TRPV1, TRPV3, TSHR, TSPO, TST, TTK, TUB, TUBA1A, TUBA1B, TUBA1C, TUBA3C, TUBA3E, TUBA4A, TUBA4B, TUBA8, TUBB, TUBB1, TUBB2A, TUBB2B, TUBB3, TUBB4A, TUBB4B, TUBB6, TUBD1, TUBE1, TUBG1, TUFM, TXNDC12, TXNRD1, TXNRD2, TYK2, TYMP, TYMS, TYR, UAP1, UBA1, UBB, UBC, UBE2D2, UBR4, UCK2, UCKL1, UGCG, UGDH, UGT1A9, UGT3A1, UMPS, UNG, UPP1, UPP2, UQCR10, UQCR11, UQCRB, UQCRC1, UQCRC2, UQCRFS1, UQCRH, UQCRQ, UROD, VAMP1, VAMP2, VARS1, VCAM1, VCAN, VCP, VDAC1, VDAC2, VDAC3, VDR, VEGFA, VEGFB, VKORC1, VKORC1L1, VTN, VWF, WARS1, WARS2, WAS, WEE1, XDH, XIAP, XRCC4, YARS1, YARS2, YES1, YWHAE, ZAP70, ZFY

Column: mmc5.xlsx-Gene_cluster-Unnamed_1
Caption: and three gene clusters harboring ubiquitously regulated genes among primary MoAs (Figure 5C and **Table S4**)  Table S4. Regulatory Gene Clusters across Primary MoAs, Related to Figure 5
Genes (225): AAMDC, AAR2, AARS1, ABCE1, ABCF2, ABCF3, ABL2, ACACA, ACAT2, ACBD3, ACTN3, ADCK2, ADI1, ADNP, ADNP2, ADPRM, ADSL, AFF4, AGO2, AHSA1, AKAP17A, AKR1A1, ALDH5A1, ALKBH1, ANKRA2, ANP32B, ARHGAP11A, ARHGAP12, ARIH1, ARPC5L, ASF1B, ASNS, ASPM, ATF1, ATF4, ATG14, ATP1B1, BACH1, BAG3, BAG6, BCL10, BCL2A1, BCL3, BCLAF1, BIRC5, BLVRA, BNIP3L, BRAP, BRD3, BRD8, BRIX1, BSDC1, BTG1, BUB3, C2CD5, CA4, CALCOCO1, CANT1, CBR4, CCDC28A, CCNF, CD55, CDC123, CDC20, CDC25B, CDK1, CDKN1A, CDKN2AIP, CEBPG, CENPF, CEP55, CHAF1A, CHAF1B, CHORDC1, CHRNA5, CHST10, CLK3, CLN6, COA7, COQ10B, COX10, CSTF2T, CTPS1, CYB5R1, DAG1, DCLRE1A, DCP1A, DHCR7, DNAJB1, DNAJC9, DOLK, DTL, ECH1, EIF4EBP1, EPRS1, FDPS, FIG4, FOXO3, FOXO4, GALE, GCC1, GCLM, GEMIN2, GINS3, GMEB2, GOSR1, GRPEL1, GTF2B, GTF3C3, GTPBP2, H2BC21, HADH, HDAC5, HECA, HERPUD1, HMGCR, HMMR, HNRNPAB, HPS6, HSD17B7, HSPA13, HSPD1, HSPE1, IER3, IMP3, ING3, INHBA, INPP1, JUN, KEAP1, KIAA0586, KIF2C, KIF4A, KLF3, KLHDC2, LCMT2, LRP10, MAD2L1, MAFF, MAN2C1, MAP1LC3B, MARCHF2, MCM2, MCM3, MDH1, MED12, METTL25B, MIS18A, MKI67, MLEC, MRPL3, MRPS12, MRTO4, MSMO1, MXD3, MYH9, NEIL3, NEU1, NFIL3, NFKB1, NFKBIA, NIT1, NRF1, NUP155, NUP62, NUPR1, NXT1, ORAI3, OSER1, PALB2, PBK, PDSS1, PES1, PIMREG, PMAIP1, PNP, PNRC1, POP7, PSMD11, PSMG1, PSMG2, PUS1, PYCR1, RAB5B, RALA, RB1CC1, RIOX1, RLF, RPP30, RPP40, RSRC2, RUVBL1, SAXO6, SCAF8, SDF2L1, SKP2, SLC25A44, SMC2, SMC4, SNRNP25, STIL, STMN1, TARS1, TASOR, TERF2IP, TESK2, TKTL1, TMCO6, TMEM109, TOE1, TOP2A, TPGS2, TRAF4, TRIP13, TROAP, TSC22D3, TTK, TUBG1, UNG, VARS1, VEGFA, WDCP, ZCCHC8, ZFP64, ZNF14

Column: mmc5.xlsx-Gene_cluster-Unnamed_2
Caption: and three gene clusters harboring ubiquitously regulated genes among primary MoAs (Figure 5C and **Table S4**)  Table S4. Regulatory Gene Clusters across Primary MoAs, Related to Figure 5
Genes (86): ABCA7, ACVRL1, AHCTF1, AIMP2, AKAP8, AKT1, AMD1, ANGPTL2, AOC2, AP5M1, ARC, ARID4A, ARID4B, ATAD2B, ATF3, ATP9A, AUNIP, BIRC3, BNIP2, BRD1, C11orf24, C2orf42, CACYBP, CCDC59, CCNG2, CDIPT, CKAP5, CMC4, CREBBP, CSTF2, DCTPP1, DDX28, DDX39A, DIABLO, DNAJB4, DUSP6, E2F1, ELOVL6, FGF23, FOXM1, GLRX, GOLGB1, GTF3C4, GTPBP4, HSP90AA1, IFT57, IGBP1, JUNB, LARP6, LIPA, MAK16, MCM9, METTL13, MVD, MYO19, NEK2, NOP16, NUCB2, NUP93, OXSM, PIP4K2B, POLE2, POLR3K, RAN, RBL1, RBM12, RRP1B, SKA1, SLC25A15, SLC31A1, SMNDC1, SPAG5, SPSB3, SQLE, SS18L2, TFDP1, TIPARP, TLCD3A, TMEM41B, TXNRD1, UBXN7, WDR45, ZMYM3, ZNF277, ZNF473, ZWILCH

Column: mmc5.xlsx-Gene_cluster-Unnamed_3
Caption: and three gene clusters harboring ubiquitously regulated genes among primary MoAs (Figure 5C and **Table S4**)  Table S4. Regulatory Gene Clusters across Primary MoAs, Related to Figure 5
Genes (51): ABHD3, ABRAXAS2, ADRA2B, AKAP10, ALG6, ANGEL2, APEH, APOBR, APOO, ARFGAP2, ARHGEF2, ASB6, ASNSD1, AURKA, BMP2, BRD4, BTF3, CARS1, CCNT2, CDK7, CGGBP1, CHD1, CHIC2, CLPB, CTCF, CTDSP1, EIF2B3, EIF3L, EPHA2, FAM193A, FLT4, FXR1, GSDMB, HNRNPA2B1, IDH1, INPP5K, KPNA2, LMNB1, MED17, MOSPD1, OSBPL2, PWP2, SHMT2, SNRPD1, SREBF2, SRM, TMEM50A, TUFT1, UTP20, YIPF3, ZNF430

Column: mmc5.xlsx-Gene_cluster-Unnamed_4
Caption: and three gene clusters harboring ubiquitously regulated genes among primary MoAs (Figure 5C and **Table S4**)  Table S4. Regulatory Gene Clusters across Primary MoAs, Related to Figure 5
Genes (43): ACOT7, AIDA, ANKRD17, APEX1, ARFGEF2, ARK2N, ARSA, ASF1A, ASPSCR1, ATP5MC1, BAP1, BRF2, BRPF1, CDK19, CLK1, CLK4, COA4, DDIT3, DHRS1, EMC8, ERO1B, EWSR1, EZH1, FBXO5, FDFT1, HIVEP2, HSP90AB1, INAVA, ITM2B, KDM5B, LMNB2, MEPCE, NGDN, NIPA2, NIPSNAP1, NXPH4, P4HA2, SAC3D1, TUBB4B, TULP3, VRK1, YPEL5, ZNF207

Column: mmc5.xlsx-Gene_cluster-Unnamed_5
Caption: and three gene clusters harboring ubiquitously regulated genes among primary MoAs (Figure 5C and **Table S4**)  Table S4. Regulatory Gene Clusters across Primary MoAs, Related to Figure 5
Genes (39): ALAS1, AREL1, ARPC5, ARSD, ATF5, ATF6, BLCAP, BLM, BTG3, C1GALT1C1, CCL20, CCND3, CDK5RAP3, DDIT4, DIMT1, EPB41L4B, GGNBP2, GMEB1, GRWD1, HBP1, HMGB1, HSPA1L, ICAM1, IFRD1, ING4, INTS1, LANCL2, METTL18, NDUFA10, NIT2, NUP98, ODR4, PAGR1, PCMTD2, PDE6D, PPP1R8, SPR, TRAIP, TRMO

Column: mmc5.xlsx-Gene_cluster-Unnamed_6
Caption: and three gene clusters harboring ubiquitously regulated genes among primary MoAs (Figure 5C and **Table S4**)  Table S4. Regulatory Gene Clusters across Primary MoAs, Related to Figure 5
Genes (38): ALDOC, ARF6, ATMIN, ATP7A, AVEN, BAZ2B, BRCA1, CALU, CCNL1, CD47, CDK12, CIRBP, CLDN14, CPSF6, DNAJB9, DONSON, GOLT1B, GTF2A2, HMGCS1, HSPA5, IARS2, IER2, ITPKC, NEUROG2, NLE1, NOTCH4, PHIP, PIK3IP1, PRPF38B, RIOK2, RNF220, RNMT, RPA1, SLC19A1, ST13, TBC1D17, VWA5A, WDR3

Column: mmc5.xlsx-Gene_cluster-Unnamed_7
Caption: and three gene clusters harboring ubiquitously regulated genes among primary MoAs (Figure 5C and **Table S4**)  Table S4. Regulatory Gene Clusters across Primary MoAs, Related to Figure 5
Genes (36): ARHGEF18, ARID1A, ATPAF2, BCAS2, BRCA2, BRCC3, C12orf43, CAMKK2, CCNA2, CEP76, CLCN7, CSF2, CSGALNACT2, CTH, CXCL8, DCTN5, GADD45A, GLRX2, H1-10, HEATR3, HSPA6, INSIG1, MRM3, MRPS14, NMUR1, NXF1, PARP2, PPCDC, PRSS16, RNF111, RPL10A, SAMM50, SARAF, SIRT1, UBAP1, WDR19

Column: mmc5.xlsx-Gene_cluster-Unnamed_8
Caption: and three gene clusters harboring ubiquitously regulated genes among primary MoAs (Figure 5C and **Table S4**)  Table S4. Regulatory Gene Clusters across Primary MoAs, Related to Figure 5
Genes (33): ARL3, ARL6IP1, ATXN10, BLZF1, CAD, CCN1, CDC25A, CHERP, CLK2, CSK, CXCL3, DNAJC2, HMOX1, HSPA14, HSPB1, IL6, KLHL24, LDAH, LIF, MRPL42, MTCH2, OGFOD3, PIGA, PLK4, POLR1G, RBM22, SNAPC1, SNW1, SPATA7, STARD7, UBR4, WDR43, ZNF322

Column: mmc5.xlsx-Gene_cluster-Unnamed_9
Caption: and three gene clusters harboring ubiquitously regulated genes among primary MoAs (Figure 5C and **Table S4**)  Table S4. Regulatory Gene Clusters across Primary MoAs, Related to Figure 5
Genes (32): ASAP3, ASXL1, BNIP1, BTG2, CBFB, CDC6, CHTOP, CNPPD1, CYB5R3, DNAAF2, DNTTIP2, DUSP1, DUSP5, EEF1E1, HPF1, HSPH1, IDH3A, KBTBD2, MTHFD2, NAA15, NDUFC1, NFKBIB, NPC1, PBOV1, REV1, SREK1, SYF2, TBC1D16, UPF2, WDR82, YTHDF3, ZNF222

Column: mmc5.xlsx-Gene_cluster-Unnamed_10
Caption: and three gene clusters harboring ubiquitously regulated genes among primary MoAs (Figure 5C and **Table S4**)  Table S4. Regulatory Gene Clusters across Primary MoAs, Related to Figure 5
Genes (29): ASMTL, BAG5, BRD2, C1orf54, CBR1, CDCA3, CSTF3, CUL7, DEAF1, DNMT3B, EGR1, EIF1, ELF4, ETF1, KHDC4, LRRC59, MRPL18, NOL6, PCNA, PHGDH, RAB40AL, RELB, RIF1, THBS3, TPP1, UBL4A, VCPKMT, YJU2, ZNF142

Column: mmc5.xlsx-Gene_cluster-Unnamed_11
Caption: and three gene clusters harboring ubiquitously regulated genes among primary MoAs (Figure 5C and **Table S4**)  Table S4. Regulatory Gene Clusters across Primary MoAs, Related to Figure 5
Genes (27): ATG2A, BORA, C10orf88, CA7, CCDC51, CDCA8, CHD3, CWC25, DEXI, EEF2, EHD1, EIF5, FOSL1, GADD45B, GINS2, KLF7, MRPL17, PIGV, PPP1R15A, PSMA3, RIPK2, SERPINH1, SLC17A4, SLTM, TRAPPC6A, YTHDC1, ZNF282

Column: mmc5.xlsx-Gene_cluster-Unnamed_12
Caption: and three gene clusters harboring ubiquitously regulated genes among primary MoAs (Figure 5C and **Table S4**)  Table S4. Regulatory Gene Clusters across Primary MoAs, Related to Figure 5
Genes (23): ATP1B2, C11orf68, C1orf50, CCT4, CDH13, CDKN3, CNOT9, COA3, DHX8, DNASE1L1, ELL, H2BC11, HAT1, HBEGF, LDLR, MRPS7, POLR2L, RETREG2, SIK3, SLC1A7, SLC7A11, TCERG1, ZNF410

Column: mmc5.xlsx-Gene_cluster-Unnamed_13
Caption: and three gene clusters harboring ubiquitously regulated genes among primary MoAs (Figure 5C and **Table S4**)  Table S4. Regulatory Gene Clusters across Primary MoAs, Related to Figure 5
Genes (23): ATP6V0D1, CALCR, CDIP1, CENPA, COG2, COIL, DPYSL2, EIF4ENIF1, EMC6, FIRRM, HIGD1A, HIVEP1, IFNGR2, IKZF5, LEPROT, NOLC1, RRAGA, SHQ1, SLC3A2, SLC4A3, TFE3, WASHC2C, WDR74

Column: mmc5.xlsx-Gene_cluster-Unnamed_14
Caption: and three gene clusters harboring ubiquitously regulated genes among primary MoAs (Figure 5C and **Table S4**)  Table S4. Regulatory Gene Clusters across Primary MoAs, Related to Figure 5
Genes (22): ADA2, ATP6V1E1, CAPN7, CENPN, DARS2, DAZAP1, EBP, FAM53C, GCC2, HSPA4L, IL11, ITGAE, KDM6B, LRIG2, POP4, SQSTM1, TASOR2, TIMM17A, TMC6, TMEM223, TNFAIP3, YJU2B

Column: mmc5.xlsx-Gene_cluster-Unnamed_15
Caption: and three gene clusters harboring ubiquitously regulated genes among primary MoAs (Figure 5C and **Table S4**)  Table S4. Regulatory Gene Clusters across Primary MoAs, Related to Figure 5
Genes (22): BBS9, CASC3, CDC73, CHKB, CSE1L, DCTD, EHMT2, ENDOG, FAM222B, FRAT2, GPR137B, HSPA9, IL15RA, KLF6, KLHL18, PRMT1, RAPGEF2, TMEM80, TRIB3, TRIM46, WDR12, ZC3H12A

Column: mmc5.xlsx-Gene_cluster-Unnamed_16
Caption: and three gene clusters harboring ubiquitously regulated genes among primary MoAs (Figure 5C and **Table S4**)  Table S4. Regulatory Gene Clusters across Primary MoAs, Related to Figure 5
Genes (19): CCNB2, CDK17, CHPF, CSTF1, DEK, EIF4EBP2, FANCF, GPATCH1, IARS1, IGF2R, ISG20, KPNA3, MRM2, NUP58, PRPS1, RMC1, SERPINB2, TPM1, YRDC

Column: mmc5.xlsx-Gene_cluster-Unnamed_17
Caption: and three gene clusters harboring ubiquitously regulated genes among primary MoAs (Figure 5C and **Table S4**)  Table S4. Regulatory Gene Clusters across Primary MoAs, Related to Figure 5
Genes (17): CALCOCO2, CDC25C, CDKL3, CLDN17, DBF4, DELE1, DHX30, ESRRA, FBXL15, FXR2, GTF2E1, IER5, LAMB3, LETM1, PSME3, PTBP2, SLC35F5

Column: mmc5.xlsx-Gene_cluster-Unnamed_18
Caption: and three gene clusters harboring ubiquitously regulated genes among primary MoAs (Figure 5C and **Table S4**)  Table S4. Regulatory Gene Clusters across Primary MoAs, Related to Figure 5
Genes (17): CAP1, CDR2, CENPC, COL1A2, DEPDC1, DUT, EYA2, FKTN, INTS5, IP6K1, KCMF1, LAMC2, MARF1, MCAT, PPP4R3A, RFC3, RIOK3

Column: mmc5.xlsx-Gene_cluster-Unnamed_19
Caption: and three gene clusters harboring ubiquitously regulated genes among primary MoAs (Figure 5C and **Table S4**)  Table S4. Regulatory Gene Clusters across Primary MoAs, Related to Figure 5
Genes (17): CASP9, CEBPB, CLCN6, COL8A2, DLGAP5, EMG1, ENTREP3, GLOD4, IPPK, JADE2, KPNA4, LETMD1, MAP3K8, MRPL20, RYBP, SRPRB, VCPIP1
